Paper: PMC11431467
Gene lists read by software from the paper's tables and supplementary files (Rummagene). Names were converted to human gene symbols, whatever the organism studied; row order is not kept.

Column: diagnostics-14-02035.nxml-Table_1-Gene
Genes (11): OAS1 NUDT15 LHX1 TNXB THBS1 MTHFR ERN1 TNFSF13B TREX1 LILRA3 TNFAIP3
